Paper: PMC7305508
Source: Rummagene, which extracts columns of genes from supplementary tables. Genes are given as human symbols even where the study used another organism, and not in the table's order.

Column: main.nxml--Atom
Caption: B3LYP/6-31+G(d,p) method in gas phase. The distribution of Mulliken atomic charge is tabulated in **Table 2**  Mulliken atomic charge of compound 1C1C2C3C4C5C6H7H8C9
Genes (6): C2, C3, C4A, C5, C6, C9
